Source: Rummagene, which extracts columns of genes from supplementary tables. Genes are given as human symbols even where the study used another organism, and not in the table's order.

Genes (568): DNAJA1, BIRC6, SLC35F6, BRSK2, APAF1, TYROBP, CIB1, PARK7, BECN1, IL1B, TRIM39, TFDP1, SMAD3, TP53BP2, GHITM, BNIP3, RB1CC1, FGFR1, CASP1, DAPK1, CHCHD10, TXNDC12, ARL6IP5, BCL2L1, NANOS3, ZC3HC1, S100A9, CD38, TRADD, UNC5B, SOD2, BOK, CASP8, FAF1, TNFRSF12A, RPS6KB1, CYP1B1, HIPK2, BRCA1, DDIAS, PIH1D1, DELE1, PAWR, RB1, ERCC6, BDKRB2, DAPK3, CREB3, DDIT3, SP100, THBS1, GCLM, YBX3, MUL1, AIFM1, DIABLO, PPP3R1, TFPT, MFF, FGFR3, IL12A, GSDME, CD28, BBC3, SSTR3, RFFL, RNF34, TP73, CUL3, MIF, SLC25A5, E2F1, FNIP2, GSK3A, PDCD6, TICAM1, URI1, CSNK2A1, ZNF622, SHISA5, BMP5, FBXW7, PDK2, TPT1, TGFBR1, IL1A, FIGNL1, FGB, NDUFS3, TOPORS, COA8, WNT4, MAPK8IP2, JAK2, FASLG, CUL1, DAB2IP, ATF4, BTK, PRKCA, CUL2, NDUFA13, TNFRSF1A, APPL1, PTTG1IP, XBP1, IFNB1, TM2D1, STK24, POLB, TMEM117, SIRT1, TRIAP1, PDCD10, CUL4A, PPP3CC, PML, CTH, CUL5, DAP3, PELI3, MUC1, ZNF385B, ZMYND11, PIDD1, MSH6, CASP10, NOC2L, TRAF7, OPA1, MCL1, UBE4B, GPER1, TNFAIP3, SIVA1, LGALS12, ATF3, CD74, IL2, NCK2, CASP2, DNAJC10, SERPINE1, HGF, RRP8, FASTK, GATA1, GPX1, DBH, NOL3, G0S2, TRAP1, SORT1, MAGEA3, EYA1, ADORA1, NONO, CLU, CTNNA1, IFI27L1, CX3CR1, GNAI2, PARP1, INS, IL33, WDR35, CCAR2, STK4, NFATC4, CTSC, NBN, HSPA1B, PDCD5, TNFRSF25, HSPB1, NGFR, BIK, QARS1, MMP9, TGFB2, BAK1, PTEN, YWHAH, RELA, BAG5, LGALS3, DAP, ITGAV, TMEM102, ARMC10, P2RX7, UACA, ING5, BRCA2, EPO, PRDX2, PERP, PAK2, FGA, WWOX, BCL3, MAZ, NUPR1, HIPK1, NHERF1, FAM162A, EYA3, ARRB2, IL20RA, ASAH2, AGTR2, TRAF1, YWHAZ, IFI16, MLLT11, TCF7L2, ELL3, CD24, BLOC1S2, AR, SFRP1, ZNF385A, NOS3, TNFRSF10B, PMAIP1, NFE2L2, PF4, ACVR1B, P4HB, FEM1B, TMEM109, HNRNPK, CDKN1A, TFDP2, JMY, CEBPB, SRC, MDM2, PRKRA, HIC1, FBH1, PPARD, TMBIM6, TNFRSF10A, MAPK8, GDNF, YWHAE, EYA4, ACVR1, ICAM1, GGCT, VDAC2, TPD52L1, PHIP, STX4, CHEK2, DDX5, FGF10, PTPMT1, SGPL1, BAX, SFRP2, CX3CL1, MARCHF7, CD44, PPIA, ACKR3, SHH, DDIT4, HYOU1, MYBBP1A, LY96, CAAP1, PCGF2, YAP1, RNF41, BNIP3L, POU4F2, EDA2R, RPS7, SFPQ, STK25, ZDHHC3, PRODH, ENO1, MSX1, ERN1, SCN2A, GZMB, SOD1, SGPP1, PSMD10, EYA2, CASP4, RAF1, CCK, NOG, AKT1, BMP4, PLSCR3, DEDD, IL6R, RPS3, PIAS4, RPL26, RACK1, FAIM2, BMF, ACAA2, TRIB3, KDM1A, PTH, IVNS1ABP, PIK3R1, RET, PLAGL2, S100A8, ERO1A, PRELID1, NACC2, SCRT2, ERBB3, LTBR, DAPL1, SIAH1, ANXA6, TIMM50, BCL2, INHBB, STYXL1, DCC, MAPK7, SCG2, PRKCD, SIAH2, SELENOS, YWHAQ, FXN, RBCK1, PTPN1, SENP1, COL2A1, TAF9, ZSWIM2, PPP1CA, MNT, TNFSF12, INHBA, PTPRC, BCAP31, ITGA6, NGF, NOX1, RPL11, CSF2, RIPK1, DYRK2, FGG, RHOT1, RTKN2, IL19, NCK1, HMOX1, MKNK2, USP28, ABL1, ITGAM, PDX1, HERPUD1, ITM2C, PINK1, TLR4, MADD, BCL2L14, AEN, STK3, CD5, VNN1, DEDD2, PLEKHF1, SFN, PPP1R15A, TMBIM1, SNAI1, HIF1A, PRKDC, BAG6, CDIP1, IFI27L2, CYLD, CD70, SEPTIN4, PLAUR, PSME3, NLE1, HINT1, TNF, DAXX, TNFRSF10C, CREB3L1, IGF1, FIS1, DDX3X, BDNF, ITPRIP, IL4, ERN2, IFI27, CRH, KRT8, DIDO1, KRT18, CD3E, RPS27L, ERP29, CRADD, DEPTOR, MOAP1, BCL2L10, ITPR1, SH3RF1, TMEM14A, AATF, PHLDA3, HYAL2, FHIT, BID, UMOD, PPP2R1B, FSTL1, TERT, TGFB1, GSKIP, BMPR1B, CASP3, P2RX4, PTPN2, IFI6, FYN, FADD, ATP5IF1, DNM1L, BCL2L2, STK11, MPV17L, EP300, HDAC1, CDKN2D, BCL10, RTL10, TMC8, GFRAL, PPIF, EIF2AK3, MELK, HRAS, HRK, GATA4, DAPK2, SELENOK, MAPK9, ATP2A3, PEA15, CRIP1, LRRK2, TICAM2, PYCARD, PDPK1, CD14, CASP5, HTT, E2F2, HSPA1A, CASP9, CIDEB, IFNG, MAP2K5, MLH1, MAP3K5, EPHA2, NMT1, RHOT2, GSK3B, SYVN1, CAV1, PTGIS, FAS, SERINC3, DDX47, BCL2A1, ATP2A1, PRKN, AVP, PDIA3, FZD9, NR4A2, PPP1R13B, ZNF205, NME5, TIMP3, CTTN, UBB, CHAC1, INCA1, KITLG, HMGB2, BCLAF1, TP53, ARHGEF2, CASP12, MAEL, CD27, PPM1F, RNF186, PARP2, GABARAP, JUN, MSH2, AGT, USP47, UBQLN1, HIP1R, TP63, SNAI2, PSEN1, HIP1, IKBKE, RIPK3, TNFRSF1B, PDK1, RNF183, HTRA2, IL7, GRINA, SNW1, SRPX, BAG3, NKX3-1, ATM, POU4F1, BCL2L11, CSNK2A2, YWHAG, YWHAB, BAD, ING2, TLR3, TNFSF10, BCL2L12, MAPK8IP1, TRAF2, DPF2, SKIL, CFLAR, CASP8AP2, TAF9B, SGMS1, LCK, TMEM161A, UBE2K, SST, GNAI3, PAK5, GSTP1, CXCL12, TRIM32, STRADB, FAIM
Column: 262_2025_3967_MOESM6_ESM.xlsx-Gene_set-Unnamed_1

Genes (51): GSDMC, NOD2, IL1B, GSDMD, ELANE, IL6, GSDME, TP53, NLRP7, CASP1, NLRP1, IL18, IRF1, CASP6, CASP5, CHMP7, CHMP4C, NOD1, TIRAP, CHMP2B, PRKACA, HMGB1, CHMP4A, GZMB, CASP8, GSDMA, CYCS, CASP9, CASP4, IL1A, PJVK, CHMP6, BAK1, CHMP3, PLCG1, CASP3, CHMP2A, NLRP2, SCAF11, GPX4, NLRC4, AIM2, TNF, BAX, IRF2, NLRP3, GSDMB, NLRP6, CHMP4B, PYCARD, TP63
Column: 262_2025_3967_MOESM6_ESM.xlsx-Gene_set-Unnamed_2

Genes (87): AKR1C2, FDFT1, ZEB1, CHAC1, NFE2L2, PHKG2, ACSL1, ACSL5, SLC7A11, NQO1, MT1G, TP53, SQLE, ALOX5, GOT1, ACSL3, NFS1, CS, ACACA, ATG5, CISD1, MAP1LC3C, KEAP1, VDAC2, EMC2, PCBP1, ACSF2, TF, SLC3A2, SLC11A2, GCLM, CARS1, FTMT, PGD, ATP5MC3, PCBP2, FANCD2, AIFM2, TFRC, CRYAB, CBS, ACSL4, VDAC3, CP, PRNP, IREB2, CD44, NOX1, G6PD, HSPB1, GPX4, FTL, SLC1A5, SLC40A1, ATG7, AKR1C1, SLC39A8, BACH1, PTGS2, MAP1LC3A, PROM2, ACO1, SAT1, ALOX12, AKR1C3, MAP1LC3B, HSBP1, GCLC, ABCC1, PEBP1, NCOA4, RPL8, ALOX15, DPP4, OTUB1, LPCAT3, FADS2, SLC39A14, HMOX1, ACSL6, GLS2, STEAP3, FTH1, HMGCR, CYBB, GSS, SAT2
Column: 262_2025_3967_MOESM6_ESM.xlsx-Gene_set-Unnamed_3

Genes (365): RPTOR, PRKAG3, CPTP, AKT1, BCL2, TRIM27, ATP6V0C, CASP1, RUFY4, HUWE1, PRKACA, FZD5, RUBCN, SMG1, AUP1, WDR6, GSK3A, MAP1LC3B, EIF4G2, ATP6V1D, ATP6V0A1, HDAC6, PAFAH1B2, RAB7A, SH3BP4, TP53INP2, DAPK1, SPTLC2, FTL, GSK3B, SESN1, MAPT, STING1, KDR, PJVK, SUPT5H, MAPK3, STK11, PRKD1, KLHL3, ATG2A, VDAC1, ATP6V0B, PRKAG2, ATP6V1C1, PRKAB1, TAB3, RETREG1, TRIM38, SNX5, EEF1A1, BCL2L11, GOLGA2, GFAP, DNM1L, EXOC7, LARP1, CDK5R1, LAMTOR1, SCFD1, FOXK1, ADRA1A, PIK3CA, DRAM1, EPM2A, HSPB8, CLU, TRIML2, PTPN22, LAMTOR5, HIF1A, TP53INP1, NEDD4, MTDH, FOXK2, PIP4K2A, SCOC, RRAGC, RRAGA, BNIP3L, UBQLN2, ATP6V1G2, DAPL1, SVIP, SNX32, CAMKK2, FBXL2, CSNK2A2, BNIP3, STAT3, SLC38A9, WDR24, WDR41, HTRA2, LAMP3, RB1CC1, MTMR3, KDM4A, TRIM68, EXOC4, TOMM7, SH3GLB1, ATP6V0E2, FTH1, TRIM34, CTSA, MAP3K7, TEX264, TBK1, HSP90AA1, RNF5, VPS35, ATG5, ZC3H12A, TRIM6, QSOX1, FBXO7, WIPI2, RHEB, TRIM14, SEC22B, ERCC4, CALCOCO2, PLEKHF1, STUB1, WASHC1, UFC1, IRGM, UBQLN4, RIPK2, MTMR8, EIF4G1, GAPDH, ATP6V1G1, GPR137B, MCL1, USP36, KIF25, PARK7, NRBP2, ATG13, MAPK15, CHMP4A, IFNG, SNX6, DEPDC5, FBXW7, IFI16, RRAGB, LEPR, USP33, VPS13C, CTTN, SQSTM1, ATP6V1B1, TSPO, SIRT2, MLST8, GNAI3, SMCR8, DCN, GPSM1, MTCL2, EP300, PRKAG1, RNF152, HAX1, UBA5, DEPP1, TRIM21, USP10, SREBF2, RALB, CASP3, TRIML1, ORMDL3, UFM1, SIRT1, USP13, HGF, MTMR9, MFN2, TBC1D25, HTR2B, BOK, TRIM22, ABL2, CISD2, UVRAG, ATG101, ABL1, TP53, NUPR1, TSC1, MTOR, TPCN1, CLEC16A, LRRK2, HTT, GBA1, SYNPO2, LZTS1, RAB3GAP2, TMEM150A, UCHL1, KAT8, VPS26B, PIK3C3, PYCARD, PINK1, MAPK8, ATP6V1C2, VPS26A, NOD2, LACRT, MFSD8, ELAPOR1, IL10, MTMR4, IL10RA, ATG14, WAC, LAMTOR3, ATP6V0A2, TRIM5, ROCK1, GPR137, ATP6V0D1, OSBPL7, TMEM39B, EXOC1, LAMP2, RAB39B, TLK2, ATM, PIK3CB, SESN3, RNF41, ATP6V1B2, CDC37, ADRB2, POLDIP2, DAPK3, DAPK2, NPRL2, ATP6V0E1, VPS13D, LAMTOR4, PLK2, MTCL1, FEZ1, TAB2, TMEM150C, HSPA8, RRAGD, ATG2B, PIP4K2B, KAT5, TMEM59, DAP, MAP1LC3C, IKBKG, ATP6V0D2, FOXO3, RMC1, ATP6V1H, TRIB3, EXOC8, TPCN2, LAMP1, NLRP6, UFL1, GATA4, MID2, RETREG3, USP30, HERC1, ATP6V1E1, MT3, UBQLN1, ATP13A2, FEZ2, TRIM65, PIP4K2C, FYCO1, PRKAA1, C9orf72, WDR81, DDIT3, CDK5, CAPN1, LGALS8, PIM2, TRIM13, SESN2, TMEM150B, NOD1, TBC1D14, KEAP1, LEP, PSAP, IL4, RAB8A, RAB3GAP1, HMGB1, BECN1, MTM1, TRIM8, ULK1, ATP6V1E2, SREBF1, MAP1LC3A, TIGAR, CLN3, CAPNS1, ZKSCAN3, BAD, LAMTOR2, AMBRA1, EIF2AK4, DDRGK1, HMOX1, ATP6V1A, ACER2, BAG3, PLK3, BMF, TICAM1, MET, SPTLC1, PRKAA2, FLCN, STBD1, NPC1, MTCL3, PHF23, DRAM2, ERN1, TMEM39A, PIK3C2A, TREM2, SNCA, SNRNP70, KLHL22, CHMP4B, PRKAB2, ZMPSTE24, EEF1A2, ATG7, DHRSX, ATF6, WDFY3, LRSAM1, RASIP1, NCOA4, PHB2, ITPR1, OPTN, TFEB, TSC2, PIK3R2, PRKN, MEFV, FOXO1, HSPB1
Column: 262_2025_3967_MOESM6_ESM.xlsx-Gene_set-Unnamed_4

Genes (94): CHMP5, GLUD2, JAK2, FAF1, IFNG, TRADD, CYLD, TNFRSF10B, MLKL, STAT1, SHARPIN, CHMP6, CAPN1, FTL, FADD, CHMP4C, HMGB1, NLRP3, VPS4A, IFNGR2, TRAF2, CHMP2B, IFNAR2, BIRC3, BID, TNFRSF1A, CHMP4B, MAPK8, TLR3, PLA2G4A, FASLG, XIAP, STAT5B, GLUD1, PYCARD, TNF, SPATA2, TNFSF10, CASP8, CAPN2, IL33, USP21, DNM1L, BAX, TNFAIP3, VDAC3, VDAC1, HSP90AA1, SQSTM1, CHMP7, PPID, PARP1, CFLAR, CHMP1A, TRPM7, IRF9, RBCK1, RNF31, STAT5A, AIFM1, TNFRSF10A, CASP1, FTH1, ALOX15, CHMP2A, STAT3, TICAM1, RIPK1, BCL2, IFNAR1, CYBB, RIPK3, STAT2, TYK2, TLR4, TRAF5, IL1A, IL1B, EIF2AK2, CAMK2B, JAK1, BIRC2, PPIA, ZBP1, STAT4, SMPD1, FAS, VDAC2, IFNGR1, IFNB1, PGAM5, JAK3, STAT6, CHMP4A
Column: 262_2025_3967_MOESM6_ESM.xlsx-Gene_set-Unnamed_5

Genes (19): CDKN2A, ATP7A, LIAS, DBT, PDHB, SLC31A1, GCSH, DLAT, LIPT1, MTF1, DLST, GLS, ATP7B, DLD, NFE2L2, FDX1, PDHA1, NLRP3, LIPT2
Column: 262_2025_3967_MOESM6_ESM.xlsx-Gene_set-Unnamed_6

Genes (6): OGG1, RNF146, AIFM1, HSPA1A, MIF, ADPRS
Column: 262_2025_3967_MOESM6_ESM.xlsx-Gene_set-Unnamed_7

Genes (12): RHOA, CDH1, RUBCN, RNF146, ATG5, MYH14, CYBB, CDC42, UVRAG, BECN1, CTNNA1, ATG7
Column: 262_2025_3967_MOESM6_ESM.xlsx-Gene_set-Unnamed_8

Genes (7): MMP1, MIA, PADI4, SLC8A1, MPO, CAMP, ELANE
Column: 262_2025_3967_MOESM6_ESM.xlsx-Gene_set-Unnamed_9

Genes (219): SGSH, LAPTM5, ASAH1, NDEL1, VPS33B, SUMF1, CLN3, CTSL, BORCS6, HYAL1, M6PR, AP1M1, ABCA2, PSAP, CTSB, LAMP3, AP3M1, NPC2, ADGRE2, SNX16, HGSNAT, CTSS, PLEKHM1, LIPA, CTSG, CD164, PIK3CG, NAPSA, SORT1, AP3S1, AGA, CLN5, FUCA1, GBA1, MT3, VAMP8, KIF1B, CD300A, CLTCL1, CBL, PTGDS, PSAPL1, MFSD8, IDS, CLTC, RUBCNL, BLOC1S1, GNPTAB, CLU, PPT1, SNAPIN, ARSA, PLA2G3, AP4M1, CLTB, PIP4P1, ATP6V0D1, AP3B2, CTSW, SLC11A1, ATP6V0C, HMOX1, AP1S2, ATP6V0A1, STXBP2, AP4S1, IDUA, IL13RA2, NEU1, MRGPRX2, RAB3A, SYTL4, CPLX2, LYN, LAMTOR1, SMPD1, FTH1, ATP6V0A4, NAGPA, SLC11A2, KXD1, GM2A, SCARB2, MYH9, GGA1, GLA, ARF1, FES, CTSZ, GAB2, IL13, HDAC6, BTK, PIP4K2B, MAN2B1, BLOC1S2, GAA, PLEKHM2, MCOLN1, DNASE2, LAMP2, PTGDR, SORL1, VPS4A, SQSTM1, NR4A3, CTSC, CTSD, CD68, KIT, AP4E1, TPP1, ZFYVE16, GATA2, HPS6, STXBP1, LRRK2, CTSE, AP3S2, TCIRG1, FER, PIK3CD, GUSB, AP3B1, VPS33A, FERRY3, AP1S1, GLB1, BLK, CTSK, AP1S3, ACP2, ATP6V1H, FTL, CTSO, TMEM106B, IL4, LAPTM4A, ATP6V0B, GNS, GGA2, LAPTM4B, PIK3C3, HEXB, CHGA, SPHK2, HSPA8, MANBA, HGS, DNASE2B, SLC17A5, RAC2, LAT, FOXF1, ARSG, CLTA, CD63, ARSB, ATP13A2, CLNK, ATP6V0A2, SPAG9, NPC1, S100A13, PIP4K2A, CTSH, CTSA, SNAP23, CD84, PDPK1, SNX4, ENTPD4, NAGLU, DEF8, MAP1LC3A, NAGA, ABCB9, FLCN, NCOA4, LAT2, GGA3, LGMN, TSLIG3A, AP1B1, UNC13D, CTNS, MAP6, IL4R, SYK, ARL8B, ATP6V0D2, IGF2R, ATP10B, CTSV, GCC2, TFEB, ATP6AP1, AP4B1, CTSF, AP1M2, GNPTG, FGR, AP3M2, GALC, BORCS5, LAMP1, PLA2G15, NEDD4, VAMP7, ACP5, MILR1, LGALS9, AP3D1, RAB34, RAB7A, HEXA, AP1G1, GALNS, PPT2
Column: 262_2025_3967_MOESM6_ESM.xlsx-Gene_set-Unnamed_10

Genes (6): CHUK, IKBKG, IKBKB, NFKB1, RELA, CA9
Column: 262_2025_3967_MOESM6_ESM.xlsx-Gene_set-Unnamed_11

Genes (23): TLR2, MYD88, CXCL1, ELANE, PRKCA, CDK6, PRKCB, NOX4, NOX3, PLA2G7, CSF3, CXCL8, GSDMD, MMP9, HMGB1, AGER, MPO, CTSG, PRKCZ, NOX1, PADI4, TGFB1, PRTN3
Column: 262_2025_3967_MOESM6_ESM.xlsx-Gene_set-Unnamed_13

Genes (34): IFNGR1, HSP90AA1, ATG5, HMGB1, IL10, PDIA3, ENTPD1, PIK3CA, TNF, IL1R1, CASP1, MYD88, LY96, NT5E, CALR, IFNB1, EIF2AK3, IFNA1, FOXP3, P2RX7, CD8A, IL1B, CD4, CD8B, TLR4, IL17RA, IL6, IFNG, NLRP3, BAX, CXCR3, PRF1, IL17A, CASP8
Column: 262_2025_3967_MOESM6_ESM.xlsx-Gene_set-Unnamed_14

Genes (321): CCN2, CTTN, MMP11, RAD9A, BAG1, PIK3CG, RAF1, ETV4, SFN, CDKN3, CTNND1, RAC1, TLE1, PIK3R1, TCF7L2, CD151, KLF12, EEF1A1, VPS37A, GLI2, MTA1, CDH3, LAMA3, RELA, MCL1, LAMB3, CXCR4, CDKN1A, CASP9, LATS1, CCR7, BMF, CASP3, PTK6, PTK2B, PARP1, CPEB2, DAPK1, GDF2, HRC, GLO1, FN1, IL1RAP, MMP2, KDM3A, CAV1, HMCN1, HGF, TLE5, PTPN1, ZNF32, COL4A2, MSLN, AFP, ABHD2, NTRK2, CD63, GRHL2, CCND1, BID, PRKACA, PAK4, MAPK11, RIPK1, CCN6, BCL2, EZH2, CYCS, NOX4, PTHLH, LMO3, STK11, ERBB2, HAVCR2, CLU, NOTCH3, TWIST1, PTK2, ITGA5, EPHA2, CPT1A, SIRPA, PPARG, LGALS1, CBL, AR, NTRK1, MYO5A, MAPK8, ITGA8, MTOR, ABL1, CDKN1B, CCAR2, BNIP3L, DOCK1, BSG, LRP1, GLUD1, HIF1A, TIMP1, PTPN11, BMP6, FADD, PPP2CA, BAK1, TNFRSF12A, ABHD4, FGF2, TNFRSF10B, ITGA3, BRCA2, PRKCA, NOTCH1, BNIP3, SDCBP, PPP2R2A, S100A4, BST2, PIK3CA, HMOX1, MAPK3, PDCD4, NQO1, ITGB3, RHOG, LPAR1, EPHB6, VTN, IGF1R, ADCY10, ITPRIP, PIK3R3, RPS6KB1, BAX, OLFM3, CRYAB, CEMIP, CASP10, ITGA4, EDIL3, ANGPTL4, MYBBP1A, SHC1, CDH2, HTRA1, TLR3, SIK2, RHOB, TNFRSF1A, SIRT1, AKT1, SNAI2, PHLDA2, SERPINA1, IFI27, PPP2R5A, PTGS2, PAK1, ATF4, SIK1, PPP1R13B, YAP1, TLN1, APOBEC3G, BIRC5, DAPK2, ANKRD13C, TP53, IL17A, KRAS, SMAD4, SESN2, ZNF304, CLDN1, ROCK1, PLK1, NRAS, RB1, CTNNB1, HRAS, MUC1, SRC, ANXA5, DAP3, PRKCI, CEACAM5, SIRT3, MDM2, HMGA1, CXCL12, RBL2, LAMC2, BCL2L1, FASLG, CEACAM3, PLAUR, NFE2L2, PIK3CB, CASP6, SPIB, ITGAV, MMP9, PRDX4, PLG, MAP2K1, PTEN, SLC2A1, AKT3, TNFSF10, YWHAZ, BIRC3, PLAT, EIF2AK3, KDR, MET, CD44, COL13A1, BDNF, BCAR1, MYH9, SESN3, TRIM31, MEGF11, THBS1, PBK, CSPG4, IQGAP1, ITGB1, SEMA7A, CDCP1, CCDC178, KL, CSNK2A1, MNX1, MMP13, SKP2, SATB1, INHBB, PAK2, LTF, CALR, E2F1, CEBPB, MYC, TGFB1, NTF3, MAPK1, CDH1, CHEK2, CASP8, EGF, PDGFRB, BRAF, CDKN2A, HSP90B1, PLAU, SP1, PTRH2, ZBTB7A, ITGB4, CD36, RANBP9, CXCL8, PAK3, ELANE, MGAT5, PYCARD, PPP2R1A, SPINK1, CEACAM1, PDGFB, LTB4R2, ARHGEF7, ITGA2, CDK11B, ELK1, PIK3R2, TRAF2, ZEB2, FASN, BAD, XIAP, AKT2, BCL2L11, EDA2R, PRP4K, STAT3, CEACAM6, VEGFA, EGFR, RHOA, TPM1, LGALS3, IL6, MTDH, BRMS1, CCN1, IGF1, PPP2R2D, TSG101, CD24, MAVS, ILK, FAS, PIN1, HK2, SOD2, PRKCQ, ITGA6, BCL2L15, CFLAR, ANGPTL2, CDK11A, TUBB3, EEF2K, UBE2C, ZEB1, PDK4, SESN1, NAT1
Column: 262_2025_3967_MOESM6_ESM.xlsx-Gene_set-Unnamed_15

Genes (65): MAPK8, TNFRSF19, INSRR, PLPP2, IGF1R, HACD2, CFD, CTDSP2, CDKN3, TP53, MYLK, GPR15, EIF2S1, G6PC2, UQCRC1, DDIT3, PRKAG3, CASP4, PRAG1, LCK, XBP1, CSF1, CASP3, RGR, PI4KB, ITPR3, CCR4, MAP2K2, TNK2, RYR2, CDK4, GPR153, NFKB1, UBE2U, ADGRG1, SSTR3, HSPB8, RNF181, PDCD5, MAPK1, DSTYK, PEBP1, USP10, MARK4, AKT1, ATP23, TAAR5, LPAR1, CASP7, CAMK2B, TAAR9, MAPK14, PHB1, ATF6, RYR1, MCU, NT5C, HSPA5, SSTR5, CASP9, PDCD6IP, PRKACG, PPP3CA, ERN1, MKNK2
Column: 262_2025_3967_MOESM6_ESM.xlsx-Gene_set-Unnamed_16

Genes (7): MTOR, MET, ARF6, PFKFB3, CSNK2A1, RAC1, GIT1
Column: 262_2025_3967_MOESM6_ESM.xlsx-Gene_set-Unnamed_17

Genes (23): AURKA, KIF2C, ROCK1, MTOR, AR, MAP1LC3A, TP53, EZR, CXCL8, RHOA, MCOLN1, FOXO1, CTTN, PCK2, MTUS2, GZMB, TNFSF10, CTNNA1, PIKFYVE, DIAPH1, PTK2, MRTFA, LPAR2
Column: 262_2025_3967_MOESM6_ESM.xlsx-Gene_set-Unnamed_18

Genes (24): CAPZB, INF2, OXSM, TLN1, NCKAP1, FLNB, MYH9, RAC1, CYFIP1, CD2AP, WASF2, RPN1, FLNA, IQGAP1, SLC7A11, ACTN4, SLC3A2, BRK1, DSTN, PDLIM1, MYL6, ABI2, MYH10, ACTB
Column: 262_2025_3967_MOESM6_ESM.xlsx-Gene_set-Unnamed_19

Genes (1133): COX15, GLUD2, UQCRH, PRIMPOL, ACSM5, LYRM9, AHCYL1, MRRF, DHX30, MDH2, RSAD1, IDH3A, GSR, OPA1, SMIM20, CARS2, COXFA4, NAXD, CHCHD7, FASTKD3, ARF5, SLC25A53, HSPA9, ALDH5A1, OXA1L, RPIA, SIRT5, NDUFB4, LIPT1, AK2, SLC25A15, TOMM5, COA3, TRMT2B, ETFA, UCP3, FASTKD2, MRPL20, NGRN, TOMM34, PDPR, ATP5MJ, MRPL27, CBR3, NDUFA5, DNAJC15, CYB5R3, FMC1, AIFM1, CRLS1, ALDH2, UCP2, ACAD11, MTX1, NUDT5, TIMM44, STOML2, FKBP10, MRPS18B, KGD4, MTCH1, DNLZ, ACSL1, MRPS6, NDUFAF6, PHB2, TIMCC, PTCD1, MSRA, GHITM, GPX4, AGPAT5, ACAA2, SDHAF2, SLC25A12, LIG3, GTPBP6, GLRX2, THEM5, ATPAF1, MTFP1, POLG2, NDUFS7, NDUFB5, PRDX4, AUH, PDSS2, NDUFAF8, OMA1, BPHL, MCL1, BCO2, WARS2, FASTK, SFXN3, SCO2, PEX11B, MFF, CLPX, SLC25A26, EFHD1, MRPS18A, CCDC51, MRPL22, PDE2A, MTRF1L, MRPL47, TIMM10, SMDT1, FASTKD5, MRPL10, PET117, MRPS28, PMAIP1, TRAP1, ACADL, SLC25A48, SLC25A45, PNPO, MFN2, ECH1, MRPL41, NOCT, SURF1, PTPMT1, NIPSNAP3A, GFER, CLPB, MRPS9, MRPL19, ACSM4, SLC25A42, BOLA3, LIAS, FTH1, TCAIM, FDXR, CMC4, LACTB2, ACOT11, SLC25A37, SCO1, DNAJC4, LETM1, ACP6, MTHFS, TRIAP1, NDUFC1, SPR, FASN, DIABLO, NDUFB3, SLC25A21, DTYMK, NDUFA12, CROT, NDUFS2, FUNDC1, PRKACA, IMMP1L, SLC25A24, ATPAF2, BCL2L1, TRIT1, PAM16, COX6A1, CRY1, TWNK, AKAP10, CPT2, OAT, GLYAT, UQCRQ, MCCC1, PC, MT-CYB, NDUFAF7, LYRM7, PUSL1, SLC25A20, IMMT, ABCB10, REXO2, MRPS18C, LACTB, SLC25A13, ALDH4A1, SFXN2, SLC25A43, MGST3, ADCK1, CISD3, CPT1C, NDUFA1, QTRT1, ACAT1, NME6, PDHX, CKMT2, YRDC, PIGBOS1, PISD, ACSM3, AKR7A2, DNAJC28, MRPL53, ME3, TARS2, PET100, ARMCX1, PCBD2, EARS2, MRPL14, PDK2, PGAM5, COA7, THNSL1, LETMD1, ALDH1B1, TOMM7, SLC8B1, DAP3, TRUB2, DHTKD1, ABCB6, NDUFA9, NDUFB2, OSGEPL1, DHODH, MRPS12, XPNPEP3, NARS2, UQCR10, TFB2M, NDUFS8, MRPS25, NDUFS3, GATC, SMIM8, NDUFAF2, TMEM70, MRM3, PRORP, ADCK5, PPA2, HSDL1, NDUFAF3, OPA3, ECHDC1, COX6A2, MTFR1L, CISD1, LYPLA1, HAGH, MRPS27, ATP5MF, HSD17B8, NIT1, NSUN4, SIRT4, AURKAIP1, TAMM41, TOP3A, FXN, MUL1, FLAD1, ATP5F1A, CHCHD5, LARS2, SLC25A14, MTX3, HTRA2, FAM185A, GLYCTK, COA6, VDAC2, PYCR1, NFU1, CPT1A, ETHE1, IDH3B, BCL2A1, TST, ADCK2, PRDX5, COX20, SUCLA2, MRS2, NFS1, L2HGDH, SLC25A35, ARMCX3, METTL5, RIDA, MMAA, ETFB, FOXRED1, PLD6, MRPS2, ATP5PF, MSRB3, NUDT9, COQ9, BNIP3, MRPL38, COX5B, MAIP1, SIRT3, PRDX2, C6orf136, MIEF1, COX6C, SELENOO, HINT3, TIMM8A, NME4, BAD, RECQL4, ATP5PD, MTRFR, IBA57, MCU, COX11, POLB, MT-CO1, EHHADH, AFG3L2, MRPS31, SLC25A46, COX4I1, RTN4IP1, DUS2, TMEM14C, C5orf63, ACSF2, PLGRKT, GPX1, MACROD1, LYRM1, IDI1, NDUFB11, NDUFV1, ACAD10, SFXN1, DMAC1, TACO1, COX10, MRPL18, TXNRD1, TIMM17A, GPAM, SLC25A47, NIF3L1, SOD1, TMEM126B, LYRM4, PRODH, MRPS7, GCSH, COX8A, OGDH, SDHC, SLC25A3, MTG2, SDSL, SLC25A36, HSCB, TOMM70, C1QBP, MUTYH, RTL10, RMND1, MRM1, STOM, PTGR3, MTO1, SQOR, FHIT, MRPL36, NEU4, PGS1, SLC25A51, NT5DC3, MTRF1, TRNT1, SDHB, METTL4, USP30, UQCR11, MRPL4, PPTC7, TIMM21, PNPLA8, MRPL33, TMEM126A, HOGA1, SLC25A40, NSUN3, POLDIP2, SLC25A5, MYG1, TRMT5, PRKN, DMAC2L, MISO1, NDUFAF4, PRXL2A, ATP5IF1, PARS2, NDUFB8, NUDT6, MRPS16, NADK2, NBR1, TOMM22, AK4, OCIAD2, NDUFA3, TRMT61B, COA8, TMEM11, SERAC1, PHYH, MTCH2, NDUFA13, SDHAF4, MICU1, MRPS21, ACAD9, GLUD1, MYO19, POLG, DCAKD, ATAD3A, PXMP2, AGXT, OXSM, UNG, FAM162A, C8orf82, MRPL24, MPST, LETM2, MRPS10, ADHFE1, PNKD, NIPSNAP1, NIPSNAP2, POLRMT, NDUFC2, ARG2, OTC, MICU2, MT-ATP8, MRPL1, ABCB7, DHRS4, MIGA2, AKR1B10, ATP5F1C, MSRB2, SPG7, ATP5PO, ATP5F1B, MPC2, CPT1B, DHRS1, ETFDH, TOP1MT, COX8C, BOLA1, MTFMT, MRPL46, MT-ATP6, AARS2, PARK7, MRPL34, MPV17, MT-ND2, FPGS, BBC3, MLYCD, SLC25A33, MPV17L2, CYP11B2, COX4I2, MRPL28, TIMM8B, ABCB8, SLC25A4, RDH14, DNAJC19, NDUFA6, PINK1, NME3, DMAC2, SLC25A39, GLDC, CHCHD10, ACSL6, PRDX6, MRPL16, NDUFA11, DCXR, CHCHD4, PDK3, HSD17B10, OCIAD1, MRPL15, PTCD3, NDUFA7, PPOX, MCAT, ACSS3, DARS2, GLRX5, COQ7, MCEE, NUDT19, ACCS, CRYZ, GRPEL2, TSTD1, TRMU, RAB5IF, MICU3, CYP27A1, BNIP3L, HAO2, RHOT1, ALDH3A2, NUDT2, GOLPH3, GRPEL1, TEFM, PDSS1, MRPL51, PXMP4, GPAT2, ARL2, GCDH, OXLD1, NDUFAF1, PDP1, AGXT2, DHRS7B, NLRX1, APOO, CYB5B, D2HGDH, MTERF2, ACAD8, MPC1, MOCS1, BCKDHB, HPDL, MCUR1, ECHS1, GPT2, SLC25A28, FDX2, ACSM2B, UQCRB, AMT, COX7B2, NT5DC2, TMEM186, PDF, FBXL4, COQ10A, ELAC2, MRPL3, GRHPR, CEP89, MIX23, CYP11B1, ECHDC3, SLC25A38, MRPL17, BCKDK, MRPL58, ME2, COXFA4L3, RDH13, SPHKAP, SAMM50, ACSS1, OGDHL, C15orf61, FABP1, SLC25A23, SLC25A18, SHMT2, COQ10B, MICOS10, GOT2, HINT1, BCKDHA, ECI2, SEPTIN4, MRPS26, SLC25A10, HADH, PIF1, ATPSCKMT, CKMT1A, HEBP1, TOMM20, COA4, SPTLC2, NNT, COX7A2L, KYAT3, PTRH2, COA5, MRPL43, NDUFB6, ALDH6A1, CHCHD6, RMDN3, COX14, ATP5MC2, MRPL37, TRMT1, NUDT8, RARS2, COX6B2, MRPL30, MPC1L, SUPV3L1, SND1, MRPL50, CHPT1, OGG1, MT-ND4, GATB, NDUFA8, PMPCB, ROMO1, GADD45GIP1, MTRES1, IVD, COX5A, ATP23, IFI27, MTERF3, AGPAT4, VDAC3, DNA2, TDRKH, AMACR, PABPC5, MIMS1, MTERF1, SLC25A30, MRPL52, MRPL44, GATM, MMADHC, TIMM13, TSPO, MMUT, COQ5, COQ2, FTMT, MTHFD1L, CYC1, DHRS2, ACADSB, SLC25A31, AIFM2, ECHDC2, STX17, MTARC2, GFM1, ACSF3, COQ3, NDUFAF5, NDUFS5, TIMM23, CA5B, PRODH2, SETD9, CBR4, PRELID3B, PCK2, MT-ND5, FAHD1, RPUSD3, MIPEP, PRELID2, DELE1, DECR1, STAR, UQCRFS1, TSFM, BCL2L2, TOMM40L, PCCB, SLC25A22, PPM1K, MCRIP2, ABCD3, DNM1L, POLQ, GTPBP10, SLC25A25, ACOT2, ARMCX2, ACAA1, MTIF2, NDUFS6, PNPT1, TIMM22, PDHB, TXN2, APEX1, MRPL57, SPRYD4, FDX1, PDHA2, DLST, MRPS22, TTC19, MRPL45, CMPK2, MTG1, ARMC10, MGARP, MGME1, BCL2, HADHA, NT5M, RNASEH1, HADHB, HTD2, FAHD2A, HEMK1, SSBP1, TUFM, BCS1L, MRPS17, PRSS35, IDH3G, CCDC90B, ACACA, DGUOK, ADCY10, PICK1, GSTK1, MRPL9, CHCHD2, MRM2, MRPL48, SDHD, COX19, ATAD3B, METTL8, TMLHE, NDUFAB1, ERAL1, MTFR1, LONP1, NDUFB1, ACOD1, ATP5PB, RMDN1, IDH2, FASTKD1, ANGEL2, SLC25A19, COA1, MRPL40, PRELID1, TMEM177, FECH, CYCS, CKMT1B, NSUN2, ATP5ME, METAP1D, MRPS30, CMC2, NIPSNAP3B, COX7C, MRPL23, VPS13D, MTPAP, UQCRC2, SCP2, FIS1, CS, BCAT2, PTGES2, HMGCL, CYP27B1, MRPS11, FARS2, UQCRC1, OXNAD1, DLAT, COX16, NOA1, HIGD2A, CRAT, MARCHF5, SLC25A6, MT-ND1, MARS2, YME1L1, HARS2, CA5A, UQCC4, HSPE1, ALKBH1, UQCC3, FKBP8, SUCLG1, SUOX, C2orf69, GLOD4, COX17, SLC25A27, IDE, NDUFA10, GUK1, LDHB, GPD2, HDHD5, CHDH, DNAJC30, MRPL35, BDH1, ACOT13, HTATIP2, AFG1L, MCCD1, TMEM65, NLN, KARS1, SDHA, PDK1, SLC25A52, CLPP, ACOT7, HMGCS2, MTARC1, EXOG, MRPS33, SLC30A9, BAX, PTCD2, SLC25A11, COX18, SLC25A32, SDHAF1, ETFRF1, DDX28, MRPL21, SLC25A41, MRPL13, LRPPRC, COASY, HINT2, ATP5MF-PTCD1, TFB1M, SLC25A1, ENDOG, MPV17L, SPATA19, MRPL12, ACSM2A, ACO2, ANTKMT, HIBADH, FDPS, ACOT9, PUS1, PMPCA, UQCC1, RBFA, LDHAL6B, MRPL32, PHB1, CDK5RAP1, MRPS34, MT-CO2, MRPL54, ISCA2, GLS2, FASTKD4, SPHK2, NAXE, AGK, TXNRD2, TIMM9, EPHX2, NDUFB7, OXCT2, LIPT2, MT-ND4L, SARS2, MRPS14, ALDH9A1, PITRM1, MMAB, ABAT, ISCU, BCL2L10, TMEM143, ALKBH7, SDHAF3, TMEM205, CCDC127, ACACB, HIGD1A, TIMMDC1, COX6B1, ATP5F1D, FUNDC2, LDHD, DUT, MTERF4, SLC25A44, PAICS, ISCA1, PLPBP, OXCT1, MECR, GDAP1, KMO, SPIRE1, AIFM3, PYCR2, PDP2, GSTZ1, MRPS15, ATP5F1E, AGMAT, ECI1, SNAP29, MTFR2, AK3, MAVS, NDUFA2, CYP11A1, TRMT10C, CASP8, MAOB, ABCA9, AKAP1, MCUB, FH, PCCA, ALDH18A1, PYURF, ALAS1, BCL2L11, SLIRP, SYNJ2BP, GRSF1, COX7A1, ABCD2, ATP5MC1, CASP9, ALDH1L2, LYRM2, SDR39U1, NAGS, CPS1, BAK1, SERHL2, MRPS35, HDHD3, UCP1, DGLUCY, MRPL39, ATP5MC3, ABHD10, MCCC2, CLYBL, AADAT, COX7A2, MRPL49, HSPD1, BOK, COQ8A, PREPL, CYP24A1, SUGCT, IARS2, CHCHD3, DBT, MICOS13, TIMM10B, STARD7, PDK4, CAT, ATP5MK, DMGDH, YBEY, ISOC2, MIMS2, HIBCH, ALDH1L1, ECSIT, TOMM20L, ATP5MG, NTHL1, MGST1, VARS2, ACLY, NDUFV3, RFK, PDE12, METTL15, RCC1L, HSD17B4, MFN1, PPIF, MT-ND3, LYPLAL1, ABHD11, COQ4, LAP3, ACADS, GLS, NDUFB9, THG1L, ASPNAT, BCL2L13, SLC25A16, OXR1, NDUFB10, VDAC1, THEM4, CASP3, NMNAT3, GFM2, EXD2, TOMM6, MTX2, BID, TIMM50, NRDC, PLSCR3, MRPL2, TIMM17B, MRPL11, COMTD1, QRSL1, BIK, COX7B, HSDL2, ETFBKMT, QDPR, MTHFD2L, PRDX3, PARL, MRPS23, ARMCX6, COQ8B, DLD, DNAJC11, NDUFV2, UQCC2, NDUFS4, ACADVL, MRPS24, ATAD1, MT-CO3, SFXN5, SOD2, MRPS5, MRPL42, MT-ND6, SLC25A34, MALSU1, ABCD1, PRELID3A, OSBPL1A, MTIF3, PDHA1, NUBPL, SPATA20, RPUSD4, TK2, MIGA1, TIMM29, NIT2, SARDH, BLOC1S1, IMMP2L, CHCHD1, AASS, CMC1, SFXN4, PTRH1, NDUFS1, MTHFD2, NUDT13, GUF1, MAOA, COQ6, SUCLG2, VWA8, ALDH7A1, RAB24, TOMM40, GTPBP3, GARS1, DBI, RHOT2, ACSM1, TFAM, DNAJA3, PANK2, ALAS2, COMT, ACADM, MRPL55, HCCS, GCAT, CSKMT, YARS2, APOOL, GATD3, DMPK, STYXL1, CPOX, SLC25A29, MIEF2, METTL17
Column: 262_2025_3967_MOESM6_ESM.xlsx-Gene_set-Unnamed_20

Paper: PMC11861773
